Paper: PMC8373145
Gene lists read by software from the paper's tables and supplementary files (Rummagene). Names were converted to human gene symbols, whatever the organism studied; row order is not kept.

Column: gkab580.nxml--Disease
Caption: example of repeat expansion disorders, the number of dCAG repeats in healthy individuals is ∼**2**  Repeat expansions involved in neurodegenerative diseases and their rolesDRPLASCA1SCA 2SCA3(MJD)SCA6SCA 7SCA 8SBMAHDSCA17OPMDHDL2FXS FXTASSCA12FRDASCA10ALS/FTDDM1DM2
Genes (13): PPP2R2B, ATN1, FXN, JPH3, CNBP, HTT, ATXN10, ATXN1, TBP, CACNA1A, DMPK, PABPN1, AR
